Gene lists read by software from the paper's tables and supplementary files (Rummagene). Names were converted to human gene symbols, whatever the organism studied; row order is not kept.

Genes (1397): AAAS, AATF, ABCA2, ABCA3, ABCB8, ABCC10, ABCF2, ABHD18, ABHD8, ABT1, ACAA1, ACAP2, ACAT2, ACBD5, ACD, ACER3, ACIN1, ACKR1, ACLY, ACSL3, ACTN4, ACTR1A, ACVR2B, ADAM11, ADAM22, ADAR, ADCK5, ADCY1, ADD1, ADGRB1, ADGRG1, ADNP, AGFG1, AGFG2, AGGF1, AGO2, AGPAT5, AGPS, AK2, AKAP1, AKAP10, AKAP12, AKT3, ALDH18A1, ALS2, AMER2, AMPD2, AMPH, ANAPC2, ANGPTL2, ANK2, ANK3, ANKFY1, ANKLE2, ANKRD10, ANKRD13B, ANKRD40, ANKRD52, ANKRD6, ANKS1A, ANO8, AP1G1, AP2B1, AP2M1, AP2S1, AP3D1, AP3M2, APBA1, APBA2, APBB3, APEH, APEX1, APH1A, APLP2, APMAP, APPL1, ARF3, ARFGAP1, ARFGAP2, ARFGEF2, ARFGEF3, ARHGAP12, ARHGDIG, ARHGEF11, ARHGEF17, ARHGEF25, ARK2C, ARL5B, ARL6IP1, ARL6IP4, ARL6IP5, ARLN, ARMC6, ARMC7, ARMC8, ARNT, ARPC5, ARRB1, ASCC1, ASPSCR1, ATE1, ATF7, ATF7IP, ATG101, ATG16L1, ATG2A, ATL1, ATP13A2, ATP1A1, ATP1A3, ATP1B2, ATP2B1, ATP5MJ, ATP6V1A, ATP6V1E1, ATP8B2, ATP9A, ATR, ATXN1L, AVPI1, AXIN2, AZIN1, B3GALNT1, B4GALNT1, B4GALT3, BAIAP2L2, BARHL2, BAZ2A, BBS1, BCAM, BCAS2, BCL2L2, BCL7A, BCL9, BCL9L, BET1L, BICRA, BIRC6, BLMH, BLTP1, BLZF1, BOD1L1, BRD1, BRD3, BRD4, BRINP1, BRSK2, BSCL2, BSDC1, BTBD1, BTBD10, BTG1, C19orf12, C1orf21, C20orf204, C3orf18, C8orf33, CA10, CAB39, CACFD1, CACNA1G, CACNA2D1, CACNB1, CACNB4, CADM3, CALCOCO1, CALM2, CALM3, CALN1, CAMK1, CAMK2A, CAMK2N2, CAMSAP2, CAMTA2, CAND1, CAPN1, CAPN2, CAPN7, CARNS1, CASP3, CBLN1, CBLN3, CBX1, CBX6, CBX7, CC2D1A, CCAR2, CCDC152, CCDC159, CCND3, CCNP, CCNT1, CCSER2, CCT2, CCT4, CD200, CD47, CDC42BPB, CDC42SE1, CDC50A, CDH2, CDK17, CDK2AP1, CDKN1B, CDPF1, CDR2L, CDS1, CDV3, CEBPG, CELF1, CEND1, CEP43, CEPT1, CERK, CERS6, CERT1, CFAP36, CGGBP1, CGREF1, CHCHD6, CHD1, CHD2, CHD4, CHD6, CHERP, CHP1, CHPF2, CHSY1, CIAO1, CIC, CIPC, CIRBP, CIT, CITED2, CLASP1, CLASP2, CLCN6, CLEC3B, CLIP2, CLIP3, CLOCK, CLPTM1, CLSTN1, CLSTN3, CLTB, CMC1, CNOT3, CNP, CNRIP1, COLGALT1, COMMD10, COMMD7, COPS3, COQ4, COQ6, COQ8B, CORO2A, COX16, COX6C, CPEB1, CRAT, CRCP, CREBL2, CREBZF, CRK, CRTAP, CRY1, CRY2, CSDE1, CSNK1G3, CSNK2A2, CTDSP1, CTDSPL2, CTNNA2, CTNNBIP1, CTNND2, CTSD, CUEDC1, CUEDC2, CUL4A, CUL5, CXCR5, CYB561, CYB561D1, CYB5B, CYFIP2, CYS1, DAB2IP, DAG1, DAZAP1, DAZAP2, DBNDD2, DBR1, DCAF10, DCAF15, DCAF6, DCLRE1C, DCPH1, DDHD2, DDIT4, DDX17, DDX20, DDX41, DDX47, DDX49, DDX56, DEAF1, DEGS1, DEK, DENND1A, DENND5A, DESI2, DGKZ, DICER1, DIRAS2, DIS3, DIXDC1, DLAT, DLG4, DLGAP1, DLGAP4, DMAC1, DMTF1, DMTN, DNAAF2, DNAJA1, DNAJC30, DNAJC5, DNAL4, DNM2, DNMBP, DNMT1, DNMT3A, DOCK3, DOHH, DOP1A, DPP3, DPP8, DPY19L3, DR1, DRC5, DSTYK, DTD1, DTX4, DUS1L, DUSP26, DUSP3, DUSP5, DUSP8, DVL2, DVL3, DYNC1H1, DYNC1LI2, DZIP1, DZIP3, EAPP, ECHS1, EDC4, EDEM2, EEF2K, EGLN2, EHBP1, EHD1, EHMT1, EI24, EID2, EIF2B2, EIF3B, EIF3F, EIF3G, EIF4A2, EIF4E2, EIF4G1, EIF5A, EIF5B, ELAVL1, ELAVL3, ELOA, ELOVL4, EMC3, EML2, EMSY, ENAH, ENO2, ENTPD4, ENTR1, EP300, EP400, EPB41L1, EPG5, EPHA7, EPHX1, EPM2AIP1, EPN2, ERAL1, ERCC2, ERCC5, ERO1A, ETV1, EXOC1, EXOSC9, EZH1, FADS2, FAF2, FAM131A, FAM131B, FAM168A, FAM219A, FAM234A, FAM234B, FAM241B, FAM8A1, FAM91A1, FANCA, FARP1, FBXL16, FBXL6, FBXO41, FCHO2, FDX2, FEM1B, FKBP1A, FKBP8, FLII, FLRT3, FMN2, FNBP1, FNBP4, FNDC4, FOXJ2, FOXJ3, FOXK2, FRMD8, FSD1, FSTL5, FUS, G3BP2, GADD45B, GANAB, GAPDH, GART, GATAD2B, GATD1, GBA2, GBF1, GCC1, GDAP1L1, GFM2, GFOD2, GGA1, GGNBP2, GID8, GLIS2, GLS, GLYR1, GNAI1, GNAO1, GNE, GNG7, GNPAT, GNPDA1, GNPNAT1, GOLGA2, GOLGB1, GOLT1B, GOPC, GP1BB, GPAT4, GPATCH8, GPBP1, GPD2, GPI, GPM6A, GPN2, GPR155, GPR158, GPR37L1, GRIN1, GRINA, GRM1, GTF2A2, GTF3C1, GTF3C2, GTPBP3, GUCD1, H1-0, H2AZ2, HACD3, HADHA, HARS1, HBEGF, HCFC1R1, HCN3, HDAC3, HEATR5B, HECA, HECTD1, HECTD3, HECTD4, HERC1, HERC3, HEXA, HEY1, HGS, HIBADH, HID1, HIGD1B, HIKESHI, HINT1, HIP1, HK1, HMGN3, HMGN4, HNRNPA3, HNRNPAB, HNRNPDL, HNRNPH1, HNRNPH3, HNRNPL, HNRNPLL, HOMER3, HOOK2, HPF1, HSP90AA1, HSP90B1, HSPA12A, HSPA9, HYOU1, HYPK, IARS2, IBTK, IDH3A, IFFO1, IFNGR2, IGSF8, IGSF9B, IKZF5, ILF3, IMMP1L, IMP3, INA, INCENP, ING3, INPP4A, INPP5J, INPP5K, INTS3, IP6K1, IP6K2, IPO5, IRF2BP1, IRF2BP2, IRF3, IRS2, ITPR1, IVNS1ABP, IZUMO4, JAM3, JARID2, JMJD1C, JMJD6, JMJD8, JOSD1, JPH1, JPH3, JPH4, JRK, KARS1, KAT14, KAT2B, KCNA1, KCNB1, KCNC1, KCNC3, KCNJ9, KCNK12, KCNK3, KCNMB4, KCTD13, KCTD2, KCTD6, KCTD7, KDM1A, KHSRP, KIAA1191, KIDINS220, KIF1B, KIF3C, KIF5A, KIF5B, KIF5C, KIZ, KLC2, KLF16, KLF7, KLHDC9, KLHL21, KLHL42, KLHL7, KLHL9, KMT2B, KMT2D, KMT5C, KPNA1, KPNA4, KRTCAP2, KSR2, KXD1, LARP7, LEMD1, LGALSL, LHFPL4, LIMA1, LIMK2, LIN7C, LMAN1, LMTK2, LNPEP, LRP3, LRRC20, LRRC4, LRRC40, LRRC45, LRRC8A, LRRFIP1, LRSAM1, LSM10, LTBP3, LUC7L2, LUC7L3, LURAP1L, LZTR1, MAD1L1, MAFK, MAG, MAGEF1, MAML2, MAN1C1, MANBAL, MAP1S, MAP2K1, MAP2K2, MAP3K13, MAP3K14, MAP3K7, MAP4, MAP4K4, MAP7, MAP7D1, MAPK14, MAPK1IP1L, MAPKAPK2, MAPRE2, MAPRE3, MARCHF6, MARCHF9, MARCKS, MAST1, MBD2, MBD3, MBP, MCMBP, MCRS1, MDM4, MDN1, MED11, MEGF9, MESD, METAP2, METTL14, METTL3, MFN2, MGAT1, MGLL, MIB1, MIB2, MICAL3, MIDN, MIEF2, MIER3, MIIP, MIMS2, MINDY3, MKNK2, MKRN1, MLEC, MLF2, MLLT11, MLX, MLXIP, MMAB, MMADHC, MMEL1, MMS19, MOAP1, MOK, MPC1, MPDU1, MPHOSPH8, MPI, MPND, MPRIP, MPZL1, MRAS, MRPL12, MRPL38, MRPL39, MRPL4, MRPL58, MRPS2, MRPS25, MRPS26, MRTFA, MSI2, MT3, MTCH1, MTCL2, MTF1, MTF2, MTFR1L, MTIF3, MTMR10, MTMR4, MTOR, MTSS2, MTUS1, MUS81, MYH10, MYL12B, MYT1L, MZF1, N4BP1, NAA38, NAB2, NACA, NACAD, NACC1, NAGPA, NARS1, NASP, NAT9, NBR1, NCAM1, NCAPH2, NCBP2AS2, NCEH1, NCKAP1, NDFIP1, NDFIP2, NDRG2, NDST2, NDUFAF2, NDUFB7, NDUFS4, NDUFS8, NDUFV2, NECAP2, NEK9, NF1, NFASC, NFATC2IP, NFE2L1, NFIA, NFIX, NFKBIA, NFKBIB, NFYB, NGDN, NGRN, NHLRC3, NISCH, NKAPD1, NKTR, NLE1, NLGN2, NNT, NOAZFP, NR1D1, NR3C1, NR4A1, NREP, NRIP2, NRXN1, NRXN2, NSD3, NSRP1, NUB1, NUBP2, NUCLEOLIN, NUDC, NUDT16, NUDT3, NUFIP2, NUMA1, NUMB, NUP153, NUP188, NUP205, NUP54, NUP62, NUP98, NXF1, OCIAD1, OGA, OGDH, OLIG1, OLIG2, OPTN, OSBP2, OXR1, P2RY11, PACS1, PAFAH1B1, PAG1, PAK2, PALM, PANK3, PBXIP1, PCMT1, PCNP, PDE1A, PDE4DIP, PDE6D, PELI3, PELP1, PER2, PER3, PET100, PEX10, PEX26, PEX5, PFAS, PFDN1, PGAP3, PGAP4, PGD, PGM3, PHAF1, PHF10, PHF20, PHF21A, PHF7, PHYHIP, PHYKPL, PI4KA, PIGH, PIK3C2A, PIK3CB, PIP4K2B, PITPNA, PKD1, PKN1, PKP4, PLCB3, PLEKHA5, PLEKHG3, PLEKHO2, PLPPR2, PMP22, PMPCA, PNISR, PNMA1, PNN, PNRC1, POLDIP2, POLDIP3, POLE3, POLR1E, POLR1G, POLR2A, POLR3F, POMGNT2, PPCS, PPID, PPIF, PPIG, PPIH, PPIL2, PPM1B, PPM1E, PPM1H, PPP1CC, PPP1R2, PPP1R37, PPP4R2, PPP4R3A, PPP6R1, PPP6R2, PPTC7, PRCC, PRDX2, PREB, PREP, PRKAB1, PRKAR2B, PRP4K, PRPF19, PRPF40A, PRRT3, PRUNE1, PSIP1, PSMA4, PSMB3, PSMB6, PSMC5, PSMD14, PSMD3, PSMD5, PSME4, PTCH1, PTGES2, PTGES3, PTOV1, PTPN2, PUM2, PURG, PWP1, QKI, QPCTL, R3HCC1, R3HCC1L, R3HDM2, RAB10, RAB11B, RAB3A, RAB40C, RAB4B, RAB5A, RAB6A, RABGGTA, RABL6, RAD23B, RADIL, RAE1, RAI1, RAN, RAPGEF6, RARS2, RASA1, RASGRP1, RASL11B, RB1CC1, RBFOX2, RBFOX3, RBM12, RBM17, RBM28, RBM33, RBM5, RBSN, RC3H2, RCOR1, RDH11, RDH13, REC8, REEP2, RELL2, RELN, REPIN1, RETREG3, RGS7, RHOA, RHOF, RHOT2, RIC1, RIC8A, RIC8B, RILPL1, RIMS2, RIMS3, RIMS4, RIN1, RLIG1, RMND1, RMND5A, RNF10, RNF103, RNF13, RNF19B, RNF207, RNF215, RNF220, RNF26, RNF7, ROM1, RORA, RPL12, RPL15, RPL22, RPL27A, RPN2, RPRD1A, RPS16, RPS17, RPS5, RPUSD3, RRP1, RSF1, RSRC2, RSRP1, RTN1, RTN3, RUFY2, RUVBL2, RXRA, S100PBP, SAMD10, SAMD8, SAMM50, SANBR, SAP18, SAR1B, SARNP, SATB1, SAXO6, SBK1, SCAF1, SCAMP2, SCAMP4, SCAMP5, SCAP, SCMH1, SCN8A, SCRN1, SCYL2, SDC3, SEC13, SEC23B, SEC23IP, SEC61A1, SECISBP2L, SEH1L, SELENOK, SELENON, SELENOP, SELENOT, SEPTIN4, SERAC1, SERINC1, SERP1, SERPINB6, SESTD1, SETD2, SETD5, SEZ6, SF1, SF3A1, SF3B1, SFMBT2, SGCB, SGPL1, SGSM2, SH2B1, SH3BP5L, SH3GL1, SH3PXD2A, SHANK3, SHPRH, SKI, SLC11A2, SLC12A5, SLC12A6, SLC16A1, SLC1A2, SLC1A3, SLC20A1, SLC23A2, SLC25A19, SLC25A22, SLC25A36, SLC25A37, SLC25A38, SLC25A42, SLC2A1, SLC30A5, SLC38A1, SLC39A3, SLC3A2, SLC45A1, SLC46A1, SLC6A1, SLC7A1, SLC7A6, SLC8B1, SLC9A1, SLC9A8, SMAD5, SMARCA4, SMC6, SMCHD1, SMG7, SMIM14, SMIM29, SMPD4, SNAPC2, SNAPC4, SNN, SNRNP27, SNRPA, SNRPA1, SNRPD3, SNW1, SNX1, SNX10, SNX15, SNX9, SORL1, SOX8, SP2, SPACA6, SPAST, SPCS1, SPCS3, SPINT1, SPINT2, SPIRE1, SPTAN1, SPTB, SRA1, SRD5A1, SRP14, SRP54, SRP9, SRPRA, SRRM2, SRRM4, SRSF2, SRSF5, SRSF9, SS18L2, SSBP2, SSRP1, SSX2IP, STAM, STARD7, STARD9, STAT3, STAU1, STAU2, STIM1, STIMATE, STK11IP, STK36, STK38L, STK40, STOX2, STPG1, STRN4, STXBP1, STXBP3, SUDS3, SUMO3, SUPT5H, SURF4, SUSD6, SV2A, SV2B, SYNE1, SYNJ1, SYT11, SYT14, TAB2, TACC1, TAF2, TAF4, TAGLN3, TAOK2, TASOR, TAX1BP1, TBC1D10A, TBC1D10B, TBC1D14, TBC1D24, TBC1D5, TBL1XR1, TBP, TCERG1, TCF3, TEF, TFAP4, TFG, TGFBRAP1, TIMM17A, TIMM50, TIPE1, TKT, TLE5, TLN2, TLNRD1, TLX3, TM9SF4, TMBIM1, TMBIM6, TMCC2, TMED9, TMEM109, TMEM130, TMEM151B, TMEM167A, TMEM167B, TMEM170A, TMEM170B, TMEM183A, TMEM222, TMEM229B, TMEM245, TMEM94, TMEM9B, TMPO, TMUB2, TNFSF12, TNK1, TNKS, TNPO3, TNR, TNRC18, TOM1, TOMM20, TOMM22, TOP2B, TOPBP1, TOPORS, TOX4, TP53BP1, TPGS2, TPP1, TRAPPC3, TRAPPC6B, TRAPPC8, TRIAP1, TRIM2, TRIM23, TRIM28, TRIM3, TRIM37, TRIM52, TRIM66, TRRAP, TSC1, TSC22D2, TSC22D4, TSPYL1, TSPYL4, TSR1, TSSC4, TTBK1, TTC13, TTC5, TTYH1, TTYH3, TUBA1A, TUBB3, TUBE1, TUBG2, TUBGCP3, TUBGCP4, TVP23A, TWF2, TWSG1, TYRO3, U2AF2, UBA6, UBAC1, UBAC2, UBALD1, UBALD2, UBAP1L, UBAP2, UBAP2L, UBE2D4, UBE2I, UBE2K, UBE2L3, UBE2N, UBE2Q1, UBE2QL1, UBE2R2, UBE2V1, UBE2Z, UBE4A, UBE4B, UBFD1, UBL3, UBR7, UBTD2, UGGT1, UHMK1, UNC119B, UNC45A, UNC80, UNK, UNKL, UQCR11, UQCRC2, USP21, USP4, USP46, UTP20, VAMP3, VCF1, VCP, VKORC1, VPS26A, VPS26B, VPS35L, VPS36, VPS37D, VPS50, VTI1B, VWA5B2, WDCP, WDFY1, WDR19, WDR26, WDR33, WDR47, WDR48, WDR7, WDR82, WDR83OS, WDR91, WRAP73, WSB2, WTAP, XPC, XPO1, XPO5, XPO6, YAE1, YDJC, YIF1B, YKT6, YPEL1, YTHDF1, YWHAB, YWHAG, YY1, ZACN, ZBTB20, ZBTB40, ZBTB46, ZC3H11A, ZC3H13, ZCCHC3, ZCCHC9, ZDHHC20, ZDHHC7, ZDHHC8, ZFC3H1, ZFP90, ZFP91, ZFPM2, ZFR, ZIC2, ZMYND8, ZNF106, ZNF12, ZNF133, ZNF205, ZNF212, ZNF224, ZNF25, ZNF264, ZNF280D, ZNF292, ZNF3, ZNF316, ZNF319, ZNF335, ZNF346, ZNF358, ZNF362, ZNF385A, ZNF395, ZNF436, ZNF444, ZNF445, ZNF517, ZNF518A, ZNF536, ZNF579, ZNF581, ZNF585B, ZNF609, ZNF638, ZNF646, ZNF664, ZNF671, ZNF672, ZNF687, ZNF7, ZNF701, ZNF777, ZNF784, ZNF830, ZNF853, ZNRD2
Column: 41467_2020_20087_MOESM11_ESM.xlsx-Supplementary_Data_8B-MohammadiVg_BRNCHB
Caption: S-LDSC. We determined that the non-coding annotations retained the bulk of the overall signals (**8**)  Supplementary Dataset 8

Genes (1400): AARS1, ABCA2, ABCA3, ABCB9, ABCF3, ABHD17C, ABLIM2, ABR, ACAA1, ACACB, ACAP3, ACAT1, ACD, ACKR1, ACO2, ACTG1, ACTN1, ACTN4, ACTR2, ACTR3, ACVR1B, ADAM11, ADAMTS8, ADAP1, ADD1, ADD2, ADGRB1, ADGRB3, ADGRG1, ADIPOR2, ADNP, AFAP1, AGAP1, AGAP2, AGFG1, AGPAT5, AHNAK, AKIP1, AKIRIN2, AKR1A1, AKT1S1, AKT3, ALKBH3, ALKBH5, ALS2, AMER2, AMFR, AMIGO1, AMPD2, AMY2B, ANAPC2, ANGEL1, ANGEL2, ANK2, ANKFY1, ANKH, ANKRD35, ANKS3, ANP32E, AP1B1, AP1G1, AP2B1, AP2M1, AP2S1, AP3B2, AP3D1, AP3M2, AP3S2, APBA1, APBA2, APEH, APH1A, APMAP, APOLD1, ARAP1, ARB2A, ARCN1, AREL1, ARFGAP1, ARFGAP2, ARHGAP32, ARHGAP35, ARHGAP44, ARHGEF11, ARHGEF17, ARHGEF18, ARHGEF25, ARHGEF26, ARHGEF4, ARL2, ARL6IP1, ARNT2, ARPP21, ARRB2, ARRDC2, ASAP1, ASCC1, ASCC2, ASPNAT, ATCAY, ATF7, ATG101, ATG13, ATL1, ATP13A2, ATP1A2, ATP1A3, ATP1B2, ATP2A2, ATP2B2, ATP5F1C, ATP5MC3, ATP5MJ, ATP5PD, ATP6V1E1, ATP8B2, ATP9A, ATRN, AVPI1, B3GALNT1, B4GALT2, B4GALT7, BABAM1, BAD, BAG5, BAZ2A, BCAM, BCAR1, BCAT1, BCL11A, BCL6, BCL9, BHLHE40, BID, BIRC6, BLMH, BLVRA, BNIP3L, BOD1, BRD3OS, BRF1, BRSK1, BRSK2, BSCL2, BSDC1, BSN, BTBD10, BTBD2, BTBD3, BTN2A1, BTRC, C11orf58, C1orf198, C2CD2L, C2orf76, C3orf18, C5orf22, C6orf62, CA10, CACNA2D3, CACNB2, CACNG8, CACTIN, CADM3, CALM1, CALM3, CAMK1, CAMK1D, CAMK2A, CAMK2G, CAMKK1, CAMKK2, CAMKV, CAMSAP1, CAPN2, CBL, CBX1, CBX6, CBX7, CC2D1A, CCAR2, CCDC159, CCDC32, CCDC6, CCDC92, CCNC, CCP110, CCPG1, CCS, CCSAP, CCT6A, CCT7, CD2BP2, CD47, CDC123, CDC42BPB, CDC42EP4, CDH20, CDH22, CDK5, CDKN1B, CDR2L, CELF1, CELF2, CELF5, CELSR2, CEMIP2, CEND1, CEP170B, CEP68, CERS1, CFAP36, CFDP1, CHD5, CHERP, CHID1, CHKA, CHL1, CHMP1B, CHN1, CHP1, CHPF, CHRM1, CHST1, CIC, CIRBP, CKB, CLASP1, CLCN3, CLCN6, CLDN5, CLEC11A, CLIC4, CLIP2, CLIP3, CLN6, CLSTN1, CLSTN2, CLSTN3, CLTA, CLTB, CLU, CLUH, CMAS, CMBL, CMC2, CNOT12, CNP, CNST, COG7, COG8, COL9A2, COLGALT1, COMT, COPS3, COQ4, COQ8B, CORO2B, COTL1, COX6C, CPNE6, CRCP, CREBZF, CRIM1, CRK, CRKL, CRMP1, CRY2, CSDE1, CSF1, CSPG4, CSRP1, CTDNEP1, CTNNA1, CTNNA2, CTSD, CTTN, CUEDC1, CUEDC2, CX3CL1, DACT3, DAD1, DAG1, DAGLA, DAPK1, DAZAP2, DBN1, DCAF11, DCAF6, DCAF8, DCLK1, DCTN4, DCTN5, DCUN1D2, DDN, DDOST, DDX17, DDX27, DDX41, DDX47, DEAF1, DEGS1, DENND11, DENND1A, DGCR8, DGKD, DIABLO, DIO2, DIPK1B, DLC1, DLG1, DLG2, DLG4, DLGAP1, DLGAP4, DLX1, DMAC1, DMTF1, DNAH1, DNAJB1, DNAJC11, DNAJC13, DNAJC5, DNM1, DOK4, DOK5, DPP3, DPP9, DRC5, DSCAML1, DST, DSTYK, DTD1, DTX1, DUS1L, DUSP15, DUSP26, DUSP3, DUSP6, DYNC1H1, DYSF, DZIP3, E4F1, EBNA1BP2, ECSIT, EDC4, EEF1A2, EEF1D, EEF2, EFHD2, EFNB2, EGFL7, EID2, EIF2AK4, EIF2B2, EIF3G, EIF4ENIF1, EIF4G1, EIF5A, EIPR1, ELAVL1, ELAVL3, ELFN2, ELMO1, EMC8, EML2, ENC1, ENO2, ENPP2, ENTPD4, EPB41, EPB41L1, EPB41L2, EPB41L3, EPN2, EPS15, ERAL1, ERLEC1, ERMN, ESAM, ESF1, ESS2, ETFB, EVI5L, EXD2, EXOSC7, EXTL3, EZH1, FA2H, FADS2, FAIM2, FAM120AOS, FAM131A, FAM131B, FAM135B, FAM174A, FAM181B, FAM20C, FAM219A, FAM78B, FAN1, FANCA, FARSB, FASN, FBXL16, FBXO2, FBXO21, FBXO41, FBXO44, FBXW5, FCHO2, FECH, FERRY3, FEZ1, FEZ2, FGF17, FGFR3, FHIP2B, FHIT, FHOD3, FKBP1B, FKBP8, FLOT2, FLT1, FMC1, FMN2, FMNL2, FNDC4, FOS, FOXG1, FOXK2, FOXP4, FPGS, FSCN1, FSD1, FUS, FUZ, FXYD7, GABARAPL1, GABRA4, GABRB2, GABRB3, GABRD, GABRG2, GAK, GALNS, GALNT17, GALNT18, GALNT8, GAP43, GAPDH, GAREM2, GARS1, GART, GAS6, GAS7, GBA2, GBF1, GDA, GDE1, GDPD1, GDPD5, GET4, GGA1, GGT7, GHITM, GIT1, GMPPA, GNAO1, GNG12, GOLGA2, GOLGA7B, GOLIM4, GOLM1, GOLPH3L, GORASP1, GOSR2, GOT1, GP1BB, GPAT4, GPATCH11, GPATCH8, GPI, GPM6A, GPR153, GPR158, GPR162, GPR37L1, GPS2, GPX4, GRIA2, GRIN1, GRINA, GRK3, GRK6, GRM1, GSTO1, GTF2A2, GTF2F1, GTF3A, GTF3C1, GYG1, GYS1, GZF1, H1-10, HAX1, HBEGF, HCFC1R1, HDAC10, HDHD5, HEATR5B, HECTD1, HECTD3, HEPN1, HERC1, HGS, HIBADH, HID1, HIKESHI, HINT3, HIP1, HK1, HLF, HMG20B, HNRNPDL, HNRNPH3, HNRNPK, HNRNPM, HNRNPUL1, HPS4, HRH3, HS3ST2, HSBP1, HSBP1L1, HSP90AA1, HSP90B1, HSPA12A, HSPA8, HSPA9, HSPD1, HSPH1, HYOU1, IARS1, IARS2, ICA1L, ICAM5, ID3, IDUA, IFFO1, IFIT1, IFT22, IL34, IL4R, IMP3, IMP4, INPP5A, INTS3, IP6K1, IP6K2, IQSEC1, IST1, ITGA3, ITGB1, ITPK1, ITPR1, IVNS1ABP, JADE2, JAM3, JMJD4, JOSD1, JPH3, JUND, KARS1, KATNAL1, KATNB1, KBTBD11, KBTBD2, KCNA2, KCNB1, KCNC1, KCNH1, KCNH2, KCNJ11, KCNK12, KCNK3, KCNN1, KCTD17, KCTD2, KCTD20, KDELR1, KDM4C, KIAA0232, KIAA0319, KIAA1549L, KIF1A, KIF1C, KIF21A, KIF3C, KIF5A, KIF5B, KIFAP3, KLF13, KLF3, KLF6, KLHDC8B, KLHL12, KLHL22, KLHL26, KLHL3, KXD1, LANCL2, LARP4B, LGI3, LHFPL4, LHX2, LHX6, LIMA1, LIMCH1, LIMK1, LMAN1, LMBRD1, LMNA, LMTK2, LPCAT4, LRATD1, LRFN2, LRP1, LRP11, LRRC8A, LRSAM1, LRTM2, LSM10, LSM11, LSM14A, LTBP3, LYRM4, LZTS1, LZTS3, MAFK, MAG, MAGEF1, MAK16, MAML1, MAN2A2, MANSC1, MAP1A, MAP1LC3A, MAP2K2, MAP2K4, MAP7D1, MAPK14, MAPK3, MAPK4, MAPK8IP2, MAPK8IP3, MAPKAPK2, MAPKAPK3, MAPRE1, MAPRE2, MAPRE3, MARCHF6, MARCKS, MARK4, MAST3, MAT2A, MATK, MAU2, MBD3, MBP, MBTPS1, MCAT, MCRS1, MDH2, MEAF6, MECR, MED29, MEF2A, METTL14, MFF, MFN2, MGAT1, MGAT3, MGAT5, MGAT5B, MIB1, MIB2, MICAL3, MICU2, MIEF1, MKLN1, MLEC, MLF2, MLLT6, MLX, MMEL1, MMP24, MNT, MOAP1, MOB2, MPC1, MPDU1, MPI, MPPED1, MPZL1, MRAS, MRPL22, MRPL38, MRPS2, MRPS25, MRPS26, MRPS34, MRPS6, MRTFA, MSRB2, MTCH1, MTCL1, MTMR2, MTSS2, MVK, MXD1, MXD4, MYBBP1A, MYH10, MYH7B, MYH9, MYL12B, MYO5A, MYPOP, MYT1L, NAA38, NACA, NACAD, NACC1, NACC2, NAPB, NARS1, NAT10, NAT9, NBR1, NCAM1, NCAPH2, NCEH1, NCKAP1, NCOA1, NCS1, NDFIP1, NDRG4, NDUFA8, NDUFB7, NDUFS2, NDUFS7, NDUFV2, NEBL, NECAB1, NECAB3, NEDD4L, NEFL, NELFA, NELL2, NENF, NEO1, NEURL1, NEURL4, NFAT5, NFE2L1, NFIX, NFS1, NFU1, NGRN, NHSL3, NIBAN2, NLGN2, NMNAT2, NMT1, NOP16, NOTCH3, NOVA2, NPAS1, NPTX1, NPY, NR1D1, NR4A1, NRCAM, NRXN1, NRXN2, NSD1, NSF, NSG2, NSMCE1, NTM, NUAK1, NUCB1, NUDT5, NUP188, NXPH1, NYAP1, ODC1, OGDH, OLFM1, OLIG1, OPN3, OSBPL9, OSTM1, OXR1, OXSR1, PAAF1, PACSIN1, PAFAH1B2, PAK1, PAK2, PALM, PAQR6, PBXIP1, PCBD1, PCDH10, PCED1A, PCGF3, PCNP, PCSK7, PCYT2, PDCD6, PDE1B, PDE2A, PDE4A, PDGFRB, PDPK1, PDXP, PELI3, PELP1, PER3, PEX10, PFKM, PGAP2, PGLS, PHAX, PHC2, PHF11, PHF21A, PHLDA1, PHLDB1, PHYHIP, PHYHIPL, PI4K2A, PI4KA, PICALM, PIGC, PIGT, PIK3CB, PIK3R2, PIM3, PINK1, PIP4K2B, PIP5K1C, PITHD1, PKD1, PKN1, PLA2G15, PLCD1, PLCG1, PLEKHA1, PLEKHB2, PLEKHG3, PLEKHM2, PLEKHO2, PLK2, PLXNA1, PML, PMP22, PNISR, PNMA1, PNMA8B, PNN, PNO1, PNRC2, PODXL2, POLDIP3, POLR1D, POLR1G, POLR2B, POLR2J, POLR2K, POLR3F, POLRMT, POMT2, POU3F3, POU6F1, PPFIA3, PPFIA4, PPID, PPIL1, PPIP5K1, PPM1A, PPM1H, PPME1, PPP1R12B, PPP1R16A, PPP1R16B, PPP1R37, PPP2R5A, PPP3CA, PPP4R2, PPP6R1, PRDM2, PRDX3, PREPL, PRKAR1A, PRKAR2B, PRKCB, PRKCG, PRKCSH, PRNP, PROSER1, PRPF19, PRPF8, PRPSAP2, PRR12, PRR36, PRRT2, PRRT3, PSMA7, PSMB3, PSMB4, PSMB6, PSMC4, PSMD4, PSMD9, PTBP1, PTBP2, PTBP3, PTGES3, PTK2B, PTOV1, PTPN23, PTPRB, PTPRF, PTPRN, PTPRT, PTPRU, PTPRZ1, PTTG1IP, PWP1, PYCR2, PYCR3, R3HCC1, R3HDM1, RAB11B, RAB11FIP3, RAB11FIP5, RAB35, RAB3A, RAB3GAP1, RAB4B, RAB6B, RAB8A, RABL6, RAD23B, RAI1, RAMP2, RAN, RANGAP1, RAP1GAP, RAPGEFL1, RASL10B, RB1CC1, RBFOX3, RBM14, RBM5, RC3H2, REEP2, REPS1, RETREG2, REXO1, RFFL, RFX1, RGL4, RGS20, RGS3, RHBDD2, RHOA, RHOB, RHOBTB2, RHOF, RIC3, RIDA, RIMS3, RIMS4, RIN2, RIOK3, RMND5B, RNF123, RNF144A, RNF145, RNF187, RNF19B, RNF20, RNF216, RNF220, RNFT2, RNMT, RNPEPL1, ROCK2, RORB, RPH3A, RPL15, RPP38, RPS12, RPS16, RPS17, RPS6KA2, RPUSD3, RRAS, RRM1, RRP1, RSAD1, RSRC2, RTCA, RTF2, RTN4RL1, RUFY1, RUFY3, RUNDC3A, SAP18, SARS1, SARS2, SASH1, SATB1, SBK1, SCAF1, SCAMP4, SCAMP5, SCCPDH, SCN1B, SCN2B, SCN8A, SCPEP1, SCRIB, SCRN1, SDC2, SEC16A, SEC61A1, SELENON, SEPTIN3, SEPTIN4, SERGEF, SERINC1, SERINC3, SESN3, SETD1A, SETD5, SETX, SEZ6L, SF3A3, SF3B1, SFSWAP, SGCB, SGPL1, SGSM2, SGTA, SGTB, SH2B1, SH2D3C, SH3BGRL3, SH3GLB1, SH3PXD2A, SHANK3, SHARPIN, SHISA7, SHTN1, SIK3, SIPA1, SIPA1L2, SIRT2, SIRT5, SKA2, SKP1, SLAIN1, SLC17A7, SLC18B1, SLC1A2, SLC1A3, SLC20A1, SLC22A17, SLC25A22, SLC25A25, SLC25A28, SLC25A36, SLC25A38, SLC2A1, SLC2A6, SLC30A1, SLC35B2, SLC35E1, SLC38A1, SLC38A7, SLC39A14, SLC39A9, SLC44A2, SLC45A1, SLC4A4, SLC68A1, SLC6A17, SLC7A1, SLC9A1, SLCO4A1, SLIT1, SMARCA2, SMARCA4, SMARCD3, SMIM20, SMIM29, SMIM7, SMOX, SNAP25, SNAPC5, SND1, SNPH, SNRNP200, SNRNP70, SNX21, SNX8, SNX9, SORBS3, SORL1, SOWAHA, SPCS1, SPEN, SPIN1, SPINT2, SPIRE1, SPNS1, SPOCK2, SPOP, SPOUT1, SPPL3, SPRYD3, SPRYD7, SPSB3, SPTBN2, SPTSSB, SRA1, SREBF2, SRP14, SRP68, SRP9, SRPK2, SRPRA, SRRM2, SRRM3, SRRM4, SRSF3, SRSF4, SRSF5, SRSF9, SS18L2, SSNA1, SSRP1, SSTR3, SSU72, SSX2IP, STAC2, STARD7, STAT3, STAU1, STIM1, STK38, STK40, STOML1, STPG1, STRN4, STT3A, STT3B, STX16, STX1A, STX1B, STX6, STXBP1, STXBP5, SUGP2, SUMO3, SUN1, SUPT5H, SUPT6H, SV2A, SYNGR1, SYNPO, SYS1, SYT11, SYT13, SYT7, SZT2, TACC1, TADA3, TAF10, TAFA1, TAFA5, TAGLN3, TANC1, TANGO2, TAOK1, TAOK2, TARBP1, TASOR2, TAX1BP1, TBC1D10A, TBC1D10B, TBC1D13, TBC1D14, TBC1D17, TBC1D20, TCEA2, TCERG1L, TCF25, TEF, TEPSIN, TERF2IP, TFG, THAP7, THEMIS2, THRA, THRAP3, THY1, TICAM1, TIPE1, TJP1, TJP2, TLCD3B, TLE1, TLE5, TLK1, TLN1, TLN2, TM2D2, TMED10, TMED9, TMEM121, TMEM121B, TMEM123, TMEM126B, TMEM127, TMEM130, TMEM131, TMEM132A, TMEM143, TMEM150A, TMEM151A, TMEM151B, TMEM167B, TMEM170A, TMEM222, TMEM59L, TMEM94, TMUB2, TNFSF12, TNK2, TNPO3, TNR, TOB1, TOMM20, TOMM40, TOMM5, TPCN1, TPM3, TPP1, TRAF3, TREH, TRIM3, TRIM41, TRIM44, TRUB2, TSC22D1, TSC22D4, TSEN15, TSEN34, TSHZ1, TSPAN3, TSPOAP1, TSPYL1, TSPYL4, TSSC4, TTBK1, TTC7A, TTC7B, TTI1, TTLL5, TTYH1, TTYH3, TUBA1B, TUBB3, TUBB4A, TWF2, TXNRD1, TYRO3, U2AF2, U2SURP, UAP1L1, UBA6, UBAP1, UBE2H, UBE2J1, UBE2N, UBE2O, UBE2QL1, UBE2R2, UBN1, UBOX5, UHMK1, ULK1, UNC119, UNC119B, UNC13A, UNC45A, UNC5B, UNKL, UPF1, UPP1, UQCR11, USB1, USP19, USP20, USP35, VAMP3, VAV2, VCL, VCP, VPS26B, VPS50, WASL, WDFY1, WDR1, WDR45B, WDR47, WDR48, WDR7, WDR82, WDR83OS, WDR90, WDR91, WNK2, WSB2, WWP2, XAB2, XPO7, XYLT1, XYLT2, YIF1B, YJU2B, YKT6, YPEL1, YPEL2, YTHDF1, YTHDF3, YWHAB, YWHAG, YWHAH, YWHAZ, ZBTB4, ZBTB7A, ZC3H11A, ZC3H4, ZC3H7B, ZCCHC17, ZCCHC24, ZDHHC18, ZER1, ZFAND3, ZFAND5, ZFP36L1, ZFTA, ZFYVE1, ZFYVE19, ZFYVE28, ZHX3, ZIC2, ZMAT3, ZMYND8, ZNF219, ZNF22, ZNF346, ZNF358, ZNF362, ZNF365, ZNF385A, ZNF385B, ZNF385D, ZNF496, ZNF579, ZNF592, ZNF598, ZNF609, ZNF652, ZNF664, ZNF710, ZNF746, ZNF76, ZNF768, ZNF777, ZNF865, ZNRF3, ZYX, ZZEF1
Column: 41467_2020_20087_MOESM11_ESM.xlsx-Supplementary_Data_8B-MohammadiVg_BRNCTXA
Caption: S-LDSC. We determined that the non-coding annotations retained the bulk of the overall signals (**8**)  Supplementary Dataset 8

Paper: PMC7721881 (part 63 of 81)
